Paper: PMC12525014
Gene lists read by software from the paper's tables and supplementary files (Rummagene). Names were converted to human gene symbols, whatever the organism studied; row order is not kept.

Column: FEBS-292-5259.nxml-Table_1-Epigenetic_modifier
Genes (8): EP300, SMARCA2, KMT2C, SMARCA4, KMT2A, EED, SETD1A, CHD4

Column: FEBS-292-5259.nxml-Table_1-Also_known_as
Genes (8): CREBBP, SMARCA2, KMT2A, SMARCA4, KMT2B, KMT2C, EP300, KMT2D
